Source: Rummagene, which extracts columns of genes from supplementary tables. Genes are given as human symbols even where the study used another organism, and not in the table's order.

Genes (100): ABCE1, ATP6V0C, AURKB, BANF1, BUB3, CCT4, CDC27, CDC45, CDC7, CDK1, COPB1, COPB2, DHDDS, DTL, DUT, EEF2, EIF4A3, FAU, HNRNPK, HSPA9, HSPE1, ISCU, KIF11, KPNB1, LRR1, LSM2, MED30, MYC, NIP7, PCNA, PHF5A, PLK1, POLD1, POLR2B, POLR2L, PPWD1, PRELID1, PRPF19, PRPF38A, PSMA1, PSMA2, PSMA3, PSMA6, PSMA7, PSMB3, PSMB4, PUF60, RAN, RBM39, RPL10A, RPL11, RPL12, RPL13, RPL17, RPL18A, RPL23, RPL3, RPL31, RPL32, RPL5, RPL7A, RPL8, RPS11, RPS12, RPS14, RPS15, RPS15A, RPS16, RPS18, RPS19, RPS20, RPS23, RPS29, RPS3, RPS4X, RPS6, RPS8, RRM1, RRM2, SF1, SF3A3, SF3B3, SF3B5, SMU1, SNRNP200, SNRPA1, SNRPD1, SNRPF, SNU13, SPC24, SRP54, SRSF2, SRSF3, TOP2A, TXNL4A, UBL5, VCP, VPS25, WDR82, WEE1
Column: 41419_2025_8196_MOESM1_ESM.docx-0-gene_name

Paper: PMC12663147
